Source: Rummagene, which extracts columns of genes from supplementary tables. Genes are given as human symbols even where the study used another organism, and not in the table's order.

Genes (827): DCTN1, PURA, TRAP1, SYN3, ADD2, PIP4K2A, CNTN2, EXOC1, PACSIN1, WASF3, RHOT1, DDX1, IGSF21, INPP5A, ACTN2, LANCL2, ACTR2, SYNJ1, GNB1, HSP90AB1, ATAD3A, VAPB, LRRC7, SEC22B, FBXO41, DNAJC19, ADAM23, ARHGEF2, CACNB3, KIF5B, ARHGAP26, TRIO, UBE2N, NLGN2, GRIA1, ABCD3, SYNPO, NRXN3, PPP2R1A, ATP5F1B, PPP1CC, CLIP2, TPI1, SLC8A2, MPRIP, MYO1D, ATP1B1, ATP6V1C1, PAK1, ELFN2, YWHAG, GAP43, HSPD1, RAB6B, TWF1, ARF5, ATP6V1E1, RPL38, SRCIN1, RIMS1, SACM1L, ATP6V0A1, ABI2, RPS27, CCT7, UNC13A, RTCB, MBP, ACTR1B, COX7A2L, GABBR1, CKB, PKM, OGT, HK1, ATP6V1G2, SHANK3, GNAZ, CAMKV, RPS18, BRSK2, LSAMP, PCBP2, RPL30, PRKAR2B, UBC, DCTN2, GNAI2, CYLD, DNAJB6, EMC2, ATP1A3, CSNK1D, FAM81A, ARPC3, TNR, REPS2, MYO18A, PFKL, SLC25A12, DPYSL2, DYNC1I2, NAPG, DLGAP1, MINK1, PFKP, CTBP1, DLST, ATP9A, HDLBP, WDR37, SBF1, PRDX5, HSD17B4, CAP2, MOGS, SYN2, PLEKHA6, AAK1, CNTNAP2, CIT, NPM1, TOLLIP, AMPH, RRAS2, SSR3, SLC2A1, AGAP2, ATP2A2, TOM1L2, GRIA3, PSMD11, ACSL3, MPP2, RASGRF2, ATP6V0D1, EHD3, ATP6V1F, PHGDH, AHCYL1, NCKAP1, RPLP0, PSMD2, PDHX, GLIPR2, PLCB1, CAPZB, KIAA1549L, SCAI, STX16, DPP6, PPFIA4, FMN2, ABLIM3, KCNAB2, RPL3, ANK3, BAG5, AP3S2, NDUFB4, RPS11, STX1A, KIF3A, TJP2, RAB3A, NDUFV1, SRPRB, GPRC5B, VCAN, IQSEC2, CHCHD3, PLLP, LRRC59, ARF1, QKI, CCT6A, GLS, SEPTIN10, UFL1, SGIP1, PGAM1, SPTBN1, RPH3A, CALM2, BAIAP2, SFXN5, SEPTIN3, LRRC47, HNRNPM, MARK1, GNG3, DCTN3, TPM3, RTN4RL2, RPL7A, CYFIP1, DYNLL2, LY6H, SFXN3, SHISA7, VPS33A, VPS16, ARF3, SYP, LGI1, BCR, RAB1B, HSP90B1, SLC25A5, SPTBN2, FKBP8, MAP2K1, FXR2, LINGO1, NDUFB8, GRIA2, LGI3, EPB41L3, EEF1A1, EXOC8, RHOA, HECW2, STXBP5, OMG, COX5B, DNAJC13, CCDC127, STRN, FARP1, HSPA1A, CADPS, PDIA3, AGK, AFG3L2, GDI1, CNTN1, ACLY, EEF2, PFKM, TAGLN3, EFHD2, AP2B1, HADHA, GABBR2, YWHAZ, SND1, RHOB, LAMTOR1, SLC1A2, ARHGAP21, CFL1, PTPRD, ABI1, DAAM1, ARHGAP39, NDUFA13, DYNC1I1, SNX12, SEPTIN2, ABLIM1, LRRC8A, IQSEC1, RPS14, GIT1, OGDH, WDR7, TUBB2B, MAPRE3, TOMM70, ACO2, CCT2, NDEL1, CDH10, ARHGAP33, SYNE1, HSPA4, FMNL2, LRRC73, ANK2, MDH2, CYTH3, ATP2B3, NDUFA7, LANCL1, VIM, ACTN1, DOCK9, CLTB, RAB14, ADGRL3, ADGRL1, CLTA, NCAM2, AFDN, DNM1L, TUBB4B, YWHAQ, WIPF2, NHERF2, ATP13A1, MAPT, ARPC4, COX5A, CNP, DMTN, VDAC1, YWHAE, STX7, MAP1LC3A, NAPB, NEBL, CDH4, CACNA2D3, UQCRC1, WDR48, NCKIPSD, SLC27A1, MTCH1, PPP1R9B, MLF2, IMMT, RPL7, ADGRB1, CSNK2A1, CCT3, PRPS1, TUBA4A, PIP4K2B, SAMM50, PKP4, GRIN2A, DLGAP2, OGDHL, ANK1, GPHN, PALS2, DYNLL1, CYRIB, DCLK1, ATP8A1, TLN2, CALM3, PRKAR1A, PI4KA, ERLIN2, AP3S1, CTNNA1, PALM, PDHA1, EXOC7, EXOC3, KIF2A, EVL, HOMER1, SRC, FKBP1B, AP2S1, GNAS, ITSN1, PCBP1, WASF2, CORO1C, FYN, KCNQ2, NUMBL, DOCK10, SORBS2, DHX30, PPP3CA, BRSK1, MLEC, CAMK2D, SEPTIN5, DLGAP3, SEC23A, CDC42BPB, MYO5A, GPRIN1, CACNA2D2, PSMD14, ABR, RALA, MYH10, NTM, BEGAIN, NIPSNAP2, OLFM1, GNAI1, AP3M2, DLG2, ACTR1A, HAPLN1, STX6, CDKL5, ARHGAP23, AP2M1, IST1, PACS1, ATP6V1A, MYL6, RASAL2, RPS3A, MYH14, RAPGEF2, RPL11, NDUFS1, SYN1, TPPP, SLC25A22, SUCLG1, DOCK4, UCHL1, AIFM3, CEP170B, DAAM2, VDAC3, DIP2B, NDUFS3, GSK3B, PLP1, EPRS1, RPS19, GNG2, AP2A1, PPFIA2, TMOD1, SYNCRIP, KLC1, TJP1, PTN, DLGAP4, UQCRC2, SORBS1, GLG1, ELMO2, PHACTR1, VSNL1, NCAN, RDX, ACTN4, RPL6, RPS3, CLASP2, FARSA, NNT, WASL, YES1, CCT8, SLC25A13, PPFIA3, CASKIN1, EXOC4, MAPK8IP3, DPYSL3, ENO2, DNAJB1, DNAJA1, SCFD1, MARK2, TAOK1, PPP2R5E, NCDN, VPS52, RAP1A, CTNNB1, HNRNPK, MAP4, DDOST, ATP2B2, RALGAPB, CACNA2D1, SDCBP, BCKDK, SNAP25, CISD1, CORO2B, WASF1, ARPC2, NEFH, EIF2S1, MDH1, AUH, SEC24C, TOMM20, KALRN, CAND1, AP3B2, CTNNA2, OPCML, DOCK3, DNM1, RPS25, NEFL, LIN7A, PLXNA4, MAP2, ADD3, FSCN1, ENPP6, LASP1, ABHD16A, HOMER2, MYL12B, RBX1, YARS1, GAPDH, RAB7A, CS, HSPA4L, INA, GDAP1L1, PRDX1, MAG, RAB3C, ACAT1, ANKS1B, EPHA4, STX1B, NOMO1, NEGR1, RAC1, ENAH, ATP2B1, EXOC2, UBA1, RPS17, STXBP1, CACNB1, NAPA, CDC42EP4, GLUD1, NPTN, SLC25A11, DOCK1, SEPTIN9, ALDOA, NRN1, RAB5A, TUBB2A, PPIA, CHMP6, MAP1A, HSPA8, ABCD2, GDAP1, DDX6, MYH9, NIPSNAP1, UBE2V2, RPL12, PHB2, DLG1, RIMBP2, IDH3A, SCRIB, CNTNAP1, LYN, SLC17A7, DNAJC11, ABLIM2, VPS35, TUFM, ICAM5, DMWD, LRP1, LETM1, MAPK1, CAPZA2, DCLK2, HSPA1B, DNM2, DNAJA2, CHMP1A, AP1B1, UQCRFS1, CCT4, RPS13, GPD2, CDK5, RPS28, KTN1, GABRA1, RPL24, GNB4, RPN1, COXFA4, SLC12A5, PPP1R9A, ADD1, NRXN1, MTHFD1, EFR3B, NME1, PHB1, LIN7C, MYO6, GFAP, SPECC1, CORO1A, TMOD2, VCP, LMTK3, FARSB, STX12, TRAPPC9, SIPA1L1, ACSL6, WDR47, GFRA2, DBN1, ATAD1, LMO7, RPL8, DDX3X, ATP5F1D, SEPTIN7, CRTAC1, EEF1G, GJA1, GRIN1, GPR158, ATP1B2, SEPTIN6, GNA13, PPP1R21, EXOC6B, CASK, GNA11, AP1S1, DYNC1H1, CSNK1E, RPL23A, MARK4, ITSN2, KIF1A, KCTD16, PDE2A, CYFIP2, RAB1A, EPB41L1, TSG101, RHOG, ATP5F1A, CRMP1, MSN, PRKAR2A, BIN1, LIMA1, TRIM3, RPL19, CTNND2, SRGAP3, BTBD17, CKAP5, CAMK2A, NRCAM, SH3PXD2A, LPCAT4, MYO1C, LRRTM4, KCTD12, NCAM1, KLC2, NDUFS7, CLTC, TSC22D4, MPP1, YWHAB, RPL10A, GNAO1, PPP1CA, TUBB3, RPS8, VPS45, SV2A, STUB1, KRAS, HADHB, DTNA, MTCH2, SNX27, SEPTIN4, SLC1A3, PRKRA, NT5E, DLG4, VPS11, CALM1, TAOK2, PLXNA1, AARS1, MFF, SEPTIN11, PYCR3, ATP6V1B2, SRPRA, EXOC5, TBC1D24, MAP1B, CACNA1A, PDHB, CDC42, RGS7, ENO1, VDAC2, GNB2, YWHAH, LMTK2, SEPTIN8, ATP1A1, ROCK2, GLUL, HSPH1, RAP1GDS1, HSPA5, KPNB1, SLC12A2, CCT5, MAL2, NPTX1, DLG3, PRKCG, SPTB, ERC1, NFASC, MAPRE2, OPA1, ATP5PO, HSP90AA1, CDH2, SYT7, CAPN5, SLC4A4, VPS39, SYT1, HSPA9, SPTAN1, GOLGA7B, PHLDB1, SNAP91, SUCLA2, DYNC1LI1, PRAF2, EPB41L2, DYNLRB1, CDH13, EPS15L1, DYNC1LI2, SLC25A4, GAS7, SFN, GRIN2B, RPL4, PTPRS, PSMC1, PPP3CB, CKAP4, KIF17, DNM3, L1CAM, RAPGEF6, EIF4A2, EZR, HSPA12A, MAGI2, HSPA2, NSF, SPTBN4, DCTN4, APOE, AP2A2, CLASP1, ATP6V1D, OLFM3, PCLO, SNX1, RAPGEF4, FLOT2, BCAS1, CACNG2, CAMK2G, SLC25A3, CAMK2B, POMGNT2, RPS15A, TUBA1A, PPP1CB, ATP6V1H, TRAPPC3, NEFM, BSN, VAPA, NDUFS2, VAMP2, GRK2, PABPC1, EPB41, SH3GL2, FLOT1, MTDH, RPL35, TUBB4A, CACNB4, SHANK2, IGSF8, LDHB, ERC2, KIF5C, CTNND1, CHMP4B, CNKSR2, EEF1A2, TCP1, RUFY3, CCNY, RPL13, ARHGAP44, SYNGAP1, MAOB, MAP6, DLAT, ACTR3, PPFIA1, ATP1A2, EEF1D, GRIA4, PTPRZ1
Column: pone.0046683.s002.xlsx-All-HGNC_ID

Genes (788): RAB14, CAMK2A, PALM, VPS35, TUBB2B, SNAP25, MTDH, SEPTIN11, ANK1, MAP4, DTNA, CAMK2B, ABHD16A, CACNB4, RHOG, WDR37, BIN1, SLC25A5, CACNA2D2, MPRIP, SND1, CCT6A, QKI, GNG3, RUFY3, LMO7, RAP1A, ERLIN2, RHOT1, SRPRA, TNR, PKP4, RAB5A, OGDHL, SV2A, UQCRC1, EPO, YARS1, PSMD14, HSPA2, CSNK1E, GNA11, ANK2, GLG1, NPTX1, MAP1B, RIMBP2, EMC2, GOLGA7B, HNRNPM, SPECC1, ABCD3, CLIP2, YES1, GFAP, RIMS1, KIF1A, RAPGEF6, BCKDK, CDKL5, DOCK10, FKBP8, TSG101, RAB6B, TAGLN3, L1CAM, CYFIP2, ERC2, GAP43, MYO6, CTNND2, TLN2, IST1, MTHFD1, STX6, AIFM3, RPS14, SLC1A3, CAPZA2, RAB3C, PPP1CB, DYNC1LI1, TUBA1A, EVL, LRRTM4, CACNA2D1, TRAPPC9, LRRC59, RTN4RL2, CTNNA1, PTPRS, ENPP6, ARPC3, COX7A2L, SHISA7, GRIA1, TTLL3, SCAI, BTBD17, DLST, GRIA4, CLTB, VDAC1, CIT, DPYSL3, FBXO41, SNX12, SAMM50, EPS15L1, AP3S2, HK1, NRN1, EXOC4, ATP1A3, CS, STX1A, PURA, CORO1C, GNAS, TOMM20, OGDH, DMWD, YWHAE, NEFH, TPM3, COXFA4, SSR3, GDAP1L1, RAB7A, ATP5F1A, HADHB, PPP2R1A, PIP4K2A, LETM1, NEFM, SLC1A2, MYO5A, LMTK2, ABLIM2, UQCRFS1, CYRIB, FARP1, SH3GL2, SBF1, OMG, SIPA1L1, GPD2, BAG5, ADGRB1, ACTR1A, MAPK1, NHERF2, HECW2, SFXN3, AP1B1, YWHAZ, AMPH, PLEKHA6, KIF3A, DDX1, SYN2, RPL8, BAIAP2, CCT3, CKAP5, ATP1A2, NFASC, TPPP, MAP2K1, RALA, AHCYL1, NRXN3, REPS2, ACTN1, ATP2B1, SRGAP3, PRKAR2A, LGI1, NOMO3, SEPTIN7, BRSK2, FMN2, PPFIA2, LRP1, AP3B2, EXOC1, RDX, DLGAP4, RPL11, CKB, NCAM1, DCTN2, RALGAPB, SEC23A, SDCBP, DLG2, MAPT, VPS33A, TMOD1, AGK, RPS15A, SEC24C, SPTBN1, ENO1, LGI3, CYLD, YWHAG, SLC25A11, TWF1, MPP2, CSNK1D, RPL3, ATP13A1, CDC42BPB, LASP1, STXBP5, TOM1L2, NCKIPSD, GRIN1, CACNA2D3, SACM1L, MLEC, RPL19, NPTN, SYNGAP1, RRAS2, MYL12B, PDHA1, CDH13, KTN1, SLC4A4, GNB4, LIN7A, HADHA, NDUFS2, NDUFV1, HAPLN1, NCDN, NRXN1, DLG1, NCAN, STX7, GFRA2, WIPF2, ARF1, MTCH2, PDHX, SRC, TRIO, KRAS, EPB41L2, TVP23A, CDH2, SYNE1, PPFIA3, CYTH3, AP2B1, DMTN, PDIA3, GAPDH, ADAM23, WASF1, FMNL2, HSPA12A, NLGN2, KIAA1217, CALM3, KIF5C, ATP6V1D, NDUFS1, GNAI2, CACNB3, PKM, FXR2, PPP1CA, ACTR3, TRIM3, SPTAN1, CHCHD3, DOCK3, EFHD2, DLGAP2, HSPA1B, HSPH1, MTCH1, LAMTOR1, PLPPR4, KIF17, KCNQ2, DYNC1LI2, TOMM70, IGSF21, DNM2, PCBP2, GPRIN1, ACSL3, SYT7, EEF1D, PRKRA, RPH3A, SYP, IQSEC1, EXOC7, MPP1, ACTN4, RAP1GDS1, IGSF8, CACNB1, YWHAH, BSN, ARF3, GRIA3, FARSB, DNAJA1, CNP, ADGRL1, GNB1, SYNPO, RPL24, CAND1, MYO1C, GPRC5B, NEBL, DYNC1H1, NEGR1, DOCK9, PACS1, CKAP4, GPHN, PHB1, DCTN1, RPL6, RASAL2, DDX3X, CNTN1, CCT8, EXOC5, RAB3A, FYN, MARK2, PFKP, RPL23A, ATP6V0D1, NNT, DOCK4, RAPGEF2, UNC13A, YWHAQ, ATP2B3, SLC8A2, DOCK1, STXBP1, GDI1, VCAN, WDR48, MAPK8IP3, DCTN4, AUH, MYO1D, OLFM1, RAB1A, SEPTIN10, CORO1A, DNAJC13, GNG2, TSC22D4, LRRC47, NAPA, CDH10, DNAJB6, ANK3, VDAC2, SLC25A13, RPL35, SYT1, SLC12A5, KIAA1549L, MARK1, AP1S1, MDH1, DYNLRB1, DYNC1I1, DAAM2, CADPS, TCP1, MSN, ATP6V1H, LRRC7, LIMA1, TAOK1, GLIPR2, CACNA1A, RPL30, HOMER2, HSPD1, EIF4A2, AP2M1, HSPA4L, VCP, PPIA, DNAJB1, ELFN2, CAPZB, ATP8A1, EFR3B, KALRN, RHOA, MAL2, KIF5B, PPP1R9B, MAGI2, ATP5F1D, ATP2B2, GAS7, SLC27A1, NAPB, UFL1, STX12, CASK, CLASP1, HSPA9, DAAM1, HSPA8, GRK2, CCT2, NDEL1, CAMKV, PPP3CA, CAMK2G, SORBS1, GABBR2, ADD1, EPHA4, DDX6, CHMP6, DLG3, CACNG2, RPS13, PLLP, UQCRC2, GPR158, SNX27, RPLP0, GABBR1, LANCL1, FSCN1, RAC1, SCFD1, ARHGAP44, GNA13, HSP90AA1, MAP1A, GABRA1, GLUL, ARF5, CLTC, LSAMP, SHANK2, ARHGAP39, UBA1, PFKL, RHOB, AP3M2, LANCL2, MYL6, COX5A, EIF2S1, CSNK2A1, CCDC127, CISD1, DNAJC11, EPB41, RPS27, KLC2, TUBA4A, MAPRE2, DIP2B, MAP2, NDUFS3, HDLBP, ATP6V1G2, EEF1A2, GRIA2, ABCD2, PLCB1, UBC, PRKAR1A, WASF3, PPP1CC, DNM1, AP2A2, RASGRF2, OPA1, LPCAT4, ENO2, ELMO2, EPB41L3, ITSN2, SFXN5, CALM2, INA, IMMT, PDE2A, MAP1LC3A, MAG, RPL13, SLC25A3, RPL7A, ATP1B1, UBE2V2, PTPRD, SGIP1, LINGO1, KIF2A, PFKM, MYH9, LY6H, PPP3CB, ERC1, GNAI1, ABI1, ARPC2, STX16, ENAH, DHX30, NUMBL, CAMK2D, PRKCG, CRMP1, CORO2B, CDK5, DPP6, SPTB, ACAT1, HOMER1, CTNNA2, WDR7, PRPS1, GDAP1, CNTN2, COX5B, CTNNB1, SEPTIN6, PCBP1, IQSEC2, AARS1, DCLK2, ALDOA, SNX1, EEF1A1, EXOC8, NCAM2, CAPN5, ACTR1B, ADD2, PTPRZ1, PSMC1, UCHL1, PHACTR1, MBP, ATP6V0A1, SLC25A12, MAP6, SYNCRIP, RPL10A, TUFM, PACSIN1, VPS45, EHD3, PAK1, CCNY, PPP1R9A, KCTD16, VDAC3, OPCML, BEGAIN, HSPA4, DPYSL2, SEPTIN8, ARHGEF2, LMTK3, MYH14, SUCLA2, SYNJ1, CHMP1A, DNM3, DNAJA2, GIT1, ATP6V1C1, CASKIN1, VAPA, HSPA5, SORBS2, RTCB, ROCK2, ICAM5, GSK3B, DNM1L, WASF2, PLXNA1, DCLK1, SUCLG1, DYNLL1, NTM, DLGAP1, MINK1, PLP1, FARSA, DLGAP3, LRRC8A, TBC1D24, DLG4, NRCAM, TJP1, DCTN3, PPFIA4, AFG3L2, VAPB, SPTBN2, RPN1, PCLO, SFN, BCR, CCT7, HNRNPK, NDUFB8, CEP170B, STUB1, RAPGEF4, RBX1, STRN, ABR, GNAO1, ACLY, MARK4, VPS39, GLS, ATP6V1F, LRRC73, PPFIA1, RPL38, CTBP1, ATAD1, RPL4, CTNND1, BRSK1, DYNC1I2, NIPSNAP2, CDC42, HSPA1A, SNAP91, AP2S1, PRDX5, LIN7C, CDC42EP4, TMOD2, SLC12A2, EPRS1, PPP2R5E, CAP2, ACSL6, HSD17B4, KCTD12, ABLIM1, STX1B, AP3S1, WASL, TUBB2A, PPP1R21, LZTS3, LDHB, GLUD2, CRTAC1, PSMD11, SEPTIN3, SLC2A1, PYCR3, MOGS, ADGRL3, ATP6V1B2, PSMD2, TPI1, PRKAR2B, GNAZ, OLFM3, CNKSR2, GRIN2A, SLC25A22, PDHB, INPP5A, NDUFS7, TRAP1, TAOK2, DBN1, ARHGAP26, FKBP1B, SEPTIN5, VIM, ANKS1B, VPS16, MYH10, SEPTIN9, POMGNT2, EZR, SLC25A4, MFF, PALS2, PHLDB1, ABI2, PTN, TJP2, CDH4, KLC1, ACTN2, MAOB, ARHGAP33, CFL1, DLAT, ACO2, ATP1A1, AAK1, RPS3, TOLLIP, OGT, EXOC6B, ATP2A2, CLTA, ITSN1, CHMP4B, EXOC3, PRDX1, RPS11, CCT4, ATP6V1E1, ATP9A, CNTNAP1, RGS7, PHGDH, MAPRE3, CCT5, MDH2, CLASP2, TUBB4B, NT5E, MLF2, SEPTIN2, SPTBN4, CNTNAP2, SH3PXD2A, AP2A1, PABPC1, SYN1, PHB2, EEF2, SLC17A7, TUBB4A, DNAJC19, ATP6V1A, NCKAP1, ARHGAP21, KPNB1, VPS11, RPS19, AFDN, ABLIM3, SCRIB, FLOT1, NAPG, NIPSNAP1, EPB41L1, IDH3A, VSNL1, NSF, FLOT2, MYO18A, AGAP2, ATP1B2, ADD3, ATP5F1B, BCAS1, APOE, SYN3, TRAPPC3, EXOC2, YWHAB, SRPRB, KCNAB2, RAB1B
Column: pone.0046683.s002.xlsx-All-Ensembl_h

Genes (69): MAP4, HSP90AA1, GDI1, GFAP, MSN, EEF1A1, CKB, RAB1A, VIM, PHGDH, YWHAH, TOLLIP, STXBP1, CRMP1, PPIA, CADPS, MAPRE2, PIP4K2A, VPS45, FLOT2, UBE2N, PACSIN1, POMGNT2, FLOT1, HSPA1A, PAK1, UQCRC2, TRAP1, DPYSL3, NHERF2, GLIPR2, LDHB, RRAS2, HSPA1B, TUFM, SNX1, AP3B2, HSPA2, PLP1, VSNL1, KIF1A, PDIA3, AP1S1, STUB1, OGT, LRRC47, DCTN1, FSCN1, EIF4A2, UBA1, RPL38, TPPP, UBE2V2, DNM1L, TUBB4B, ENO1, CFL1, NME1, DPYSL2, ATP1B2, NAPB, ENPP6, CYRIB, ENO2, ACO2, COX5B, CAND1, DYNC1LI2, SDCBP
Column: pone.0046683.s002.xlsx-Enriched_in_human-Appr_Gene_h; pone.0046683.s002.xlsx-Enriched_in_human-HGNC_ID

Genes (67): RAB1A, TPPP, PIP4K2A, VSNL1, STUB1, UBA1, NAPB, POMGNT2, CFL1, ATP1B2, PPIA, CYRIB, VPS45, OGT, ENPP6, EIF4A2, FSCN1, ENO1, PAK1, HSPA2, SDCBP, PDIA3, LDHB, GDI1, CAND1, MSN, TUFM, FLOT1, EEF1A1, ACO2, DPYSL3, KIF1A, RRAS2, UQCRC2, HSPA1A, PHGDH, GFAP, HSPA1B, COX5B, YWHAH, CRMP1, DYNC1LI2, VIM, SNX1, CKB, STXBP1, AP1S1, HSP90AA1, CADPS, DPYSL2, MAPRE2, ENO2, LRRC47, TUBB4B, PLP1, RPL38, AP3B2, TOLLIP, FLOT2, PACSIN1, DCTN1, TRAP1, MAP4, UBE2V2, GLIPR2, DNM1L, NHERF2
Column: pone.0046683.s002.xlsx-Enriched_in_human-Ensembl_h

Genes (84): EXOC2, SEPTIN10, PURA, CDKL5, SH3PXD2A, GRIA3, DLGAP2, ELFN2, GRIN2A, SHISA7, AIFM3, SYT7, AGAP2, RIMS1, ACTN1, ADGRL3, SRCIN1, SYNGAP1, OPCML, KALRN, DLGAP1, CACNA2D3, GPHN, HOMER1, MYO5A, DLG1, SORBS2, ERC1, ANKS1B, MDH1, DPP6, PPFIA4, MINK1, UNC13A, ITSN2, YES1, LMTK3, GFRA2, PALM, PKP4, SEPTIN4, GRIA2, BEGAIN, RASAL2, AAK1, KIAA1549L, DBN1, RIMBP2, STRN, CAMK2G, NTM, LY6H, FAM81A, NRXN3, DLG2, SHANK2, MAL2, BTBD17, HSP90AB1, RPL6, PRKAR1A, CIT, DLG3, LGI1, ADAM23, SEPTIN5, SLC8A2, NUMBL, GRIA4, IQSEC2, CACNB4, FXR2, SHANK3, ERC2, PPP1CC, LRRC73, BRSK1, DLGAP4, DLGAP3, MARK2, GNB2, GABBR2, FBXO41, GRIN1
Column: pone.0046683.s002.xlsx-Enriched_in_mouse-Appr_Gene_h; pone.0046683.s002.xlsx-Enriched_in_mouse-HGNC_ID

Genes (83): AAK1, CACNB4, MARK2, GRIN1, YES1, LGI1, HOMER1, DPP6, OPCML, SH3PXD2A, MAL2, GPHN, DBN1, PALM, DLG3, SEPTIN10, GRIA3, ITSN2, DLGAP4, GFRA2, LMTK3, DLG2, SLC8A2, SHANK2, BEGAIN, NTM, FBXO41, GABBR2, PPFIA4, ADAM23, SYNGAP1, CAMK2G, CDKL5, ANKS1B, KIAA1549L, NUMBL, UNC13A, ADGRL3, STRN, MINK1, PKP4, FXR2, SORBS2, ERC2, PRKAR1A, NRXN3, ELFN2, RPL6, GRIA2, MYO5A, IQSEC2, PLPPR4, AIFM3, LRRC73, KALRN, EXOC2, RASAL2, SHISA7, MDH1, RIMBP2, BTBD17, AGAP2, KIAA1217, GRIA4, SEPTIN5, PPP1CC, DLGAP1, ERC1, DLGAP2, DLG1, PURA, LY6H, GRIN2A, EPO, TVP23A, CIT, SYT7, RIMS1, ACTN1, DLGAP3, BRSK1, CACNA2D3, LZTS3
Column: pone.0046683.s002.xlsx-Enriched_in_mouse-Ensembl_h

Genes (34): PLXNA3, ARHGEF2, CRMP1, TPPP, TUBB4B, GSK3B, GFAP, DNM1L, MAP4, DPYSL2, TLN1, MSN, PAK1, FLNA, CDC42, PLP1, VCL, CDK5, PLXNA1, MAPRE2, FYN, KIF21A, DPYSL3, CFL1, DYNC1LI2, RAC1, CAPG, PLXNA4, VIM, PLXNA2, RHOA, RHOB, ROCK2, TBCB
Column: pone.0046683.s007.xlsx-Table_S7-Gene_Name; pone.0046683.s007.xlsx-Table_S7-HGNC_ID
Caption: exclusive to hPSD and PLXNA1 and PLXNA4 were over two-fold more abundant in hPSD (**Table S7**)  Proteins Related to Axon Guidance or Cell Morphology. Proteins shown are either members of the group of molecules involved in ‘axon guidance mediated by semaphorins’, as defined by Panther, or are known to be involved in this process (literature), or belong to the Biological Process: “cellular component morphogenesis’. Of all molecules belonging to the later group only those that are unique or significantly enriched in human PSD were considered.(XLSX)  Click here for additional data file

Genes (1358): GRIA2, ESYT1, MFN2, PRKCE, CA4, WDR91, NDUFA12, PPP1R9A, CNP, KIF5C, TPI1, ARPC3, STX1A, FAAH, NDUFV2, ATP13A1, IARS1, KIF21A, VPS51, YARS1, BCAS1, GLOD4, SLC8A2, MYO1E, CAND2, HSPD1, ALDH4A1, CASKIN1, EPB41L2, NDUFB6, DMWD, ACTR1B, LSAMP, ANXA2, ATP5F1C, ATP5F1B, PKN1, RAPGEF2, IQSEC2, CKAP4, PHLDB1, SYT7, RPN2, TBC1D24, FARP1, SEC31A, GNA11, LONP1, TUBB4B, PLCD3, PPFIA4, ROGDI, RAP1A, PTPN11, GPHN, CYLD, FRYL, COQ10B, GNB1, MYO1C, LRRC57, ACSL4, AKR1A1, GRIN1, C2orf72, SYNJ1, NEFM, ANK1, EMC4, VCAN, GRM5, LIMCH1, GNA13, PRKAR1A, CAMK2D, DYNC1LI2, TM2D3, PLPPR4, RHOT2, CAPZA1, SLC12A5, TUBB2B, NDUFA9, LRRC7, LY6H, WASF1, FGF2, VDAC2, INA, CADPS, ALDH5A1, SLC25A5, ARHGEF2, SYNPO, STK38L, RAPH1, NDUFA5, FDPS, DCLK1, ERLIN2, FMNL1, HIBCH, ATAD1, SPTBN1, SAR1A, BAG6, PCLO, DNM3, SRI, MRAS, RALGAPA1, DCTN4, SCIN, IRGQ, LRRC40, GSK3B, SND1, ADD3, CRACDL, CA2, FLII, SNTB2, REEP5, MYO1F, DBNL, HSD17B4, NCALD, SEPTIN10, GNPAT, COASY, DAAM1, HSPA4, LCP1, NHERF2, RFTN1, PACSIN2, EEF2, ATP8A1, CSNK2A2, DLGAP3, SLC3A2, PSD, RAB11B, SH3PXD2A, NFASC, GNB4, SPECC1, VAC14, PDXK, TPM1, UBE4A, CLIP2, ATL2, SGSM1, GOLGA7B, PLXNA2, SEPTIN8, CKB, FMNL2, GPR158, ATP1B1, ANK2, SH3GL1, FMN2, ATP1A1, GSTM3, BRSK1, MYO6, MAP1A, LETM1, STAT1, CCDC93, CPNE5, CAMK2A, MAP2K1, RASAL2, GAP43, CLASP1, GABARAPL2, EXOC6, HADHB, EXOC8, VARS1, SH3GL3, TBCB, HADH, RPS14, ACTB, SRPK2, RTN1, CTBP1, KIAA0513, VIM, ABCB8, FKBP1B, AK3, DARS1, PRKACB, ARF3, SLIRP, CPT1A, CAMSAP3, PHB1, LDHB, RPL23A, COPA, LIPE, PRDX5, FLOT2, SFN, UQCRC1, MARCKSL1, NTM, EFHD2, SEC24C, SCFD1, SNX6, RAB1B, SNTB1, PXMP2, HECW1, PCCA, ARHGAP44, SPTAN1, FKBP8, GRIA1, ATP5PB, SIPA1L1, NME3, USP9X, ATP2A2, RAB11FIP5, PALM, KARS1, CNDP2, MAP4, AQP4, KIF3A, ROCK1, ANXA1, LMNB2, NUMBL, NDUFS1, QDPR, DMXL2, DOCK2, NSF, CORO2A, PCMT1, CLASP2, NME4, ATP4A, LRSAM1, CCDC22, SNX27, DOCK3, LIMA1, IMMT, ATL1, MPP1, MAP6D1, ATP6V1G2, KIAA1549L, DBT, SLC25A46, ATP1A4, MAPT, CHMP4B, TWF1, SRPRB, PARP1, STK39, HSPA1A, MDH2, CTNNB1, MAPRE3, EIF4G1, HSDL1, PGM2L1, TRAPPC9, ACSL6, MTCL3, AASDHPPT, DNAJB6, SLC25A11, ESYT2, COX5A, ATP2B3, DPM1, MYO1B, NLGN2, KBTBD11, BSN, GNAO1, SNAP25, RAB5A, RAB6B, DDX1, NNT, SLC1A3, KCNQ2, SUCLA2, SEC14L2, MPP2, GLUL, MVP, SEPTIN3, PRR7, MYO1D, XPO7, ACAA1, RAB7A, RIMS1, DIRAS2, TMOD2, SYN3, SBF1, PPP1CC, EEF1A2, PRKRA, RAB3GAP1, CRKL, RPS3, PPFIA2, AP3B1, TMEM256, DDX17, GRK2, CD59, AP3S2, SNX2, AAK1, TTC7B, GAPDH, AP1B1, RAB14, MAP6, TUBA1A, PPP1R7, STX7, SLC4A1, ABHD16A, ACKR1, SHISA7, ALDH3A2, ANXA5, SFXN1, PLEKHA1, SHTN1, UBE2V2, NEFH, SYNCRIP, MAOA, HADHA, SLC12A2, LAP3, CEP170B, DNM1L, KPNB1, DST, APOE, CSRP1, TUBB4A, UFL1, PPP1R12A, STIP1, RAPGEF4, SPIRE1, NEO1, CALM2, ADGRL1, MAP7D1, RHOB, FLOT1, SEPTIN6, ARF5, FABP3, MOGS, EHD1, ATP5ME, COPG1, SHMT2, ERLIN1, KLC1, PHF24, CSNK1E, PLLP, YWHAH, SLC25A12, SCAI, SNX1, AARS1, ATP6V1G1, SLK, EFR3B, TUFM, LAMTOR1, APOOL, CAPZA2, ATP1A3, WDR7, NIPSNAP1, DLD, FARSB, RAC1, PFKL, PABPC1, PRPH, BAG5, KIF20B, ARHGAP21, OLA1, CASK, ATIC, ABR, PLGRKT, IDH3A, RTCB, GNAI3, STK32C, VAMP3, CYBRD1, ARHGAP39, DOCK1, C3, RANGAP1, DCTN3, FIS1, CMC1, RPL24, SHANK2, MYH11, NAPA, RAB4B, RPH3A, ATP2B1, FLNA, PALS2, DLST, CYRIA, FASN, SORBS2, ARCN1, MYH10, CAPG, PALM2AKAP2, HIP1, VPS4A, PYCR3, SRGAP3, FKBP15, MTDH, PDCD6IP, PTK2, MTHFD1L, PLXNA3, GABRA4, EIF2AK2, IPO7, IGSF8, STRN4, C1orf198, CCT6B, DYNC1I1, COX7A2L, CSNK1D, PMVK, WFS1, RASAL1, BAG3, WNK1, DNAJB2, FYN, VSNL1, PDE1A, DSTN, GPRC5B, ADGRL3, GNAS, CISD1, SNX3, RPS5, VPS16, VPS53, STX4, YES1, PURB, PCBP1, LIN7C, TRAP1, NDUFA2, SEPTIN7, BSG, UQCRFS1, CCT6A, SLC25A18, PREX1, FAM171A1, TAGLN3, PC, PPP2R5D, EIF4A2, DCAKD, DECR1, MINDY4, QARS1, ADAM22, SACS, STOML2, GNL1, ABLIM2, GABBR2, PCDH1, EPB42, MAOB, DPYSL2, VPS39, DYNC1I2, BLVRB, ENO2, PPID, HMOX2, TVP23A, RPS16, RPS11, NDUFB7, NDUFB9, TXNL1, DOCK5, HSP90AA1, AHNAK, AGPAT5, ITSN2, ATP6V1C1, PTPRF, RPL6, ATP6V1B2, LINGO1, L1CAM, CORO1B, KTN1, KCNAB2, PTPN23, MTHFD1, CYRIB, CIT, DPYSL4, ITSN1, SLC1A2, EXOC3, GOLGB1, HGS, SFXN3, PRKCA, CRMP1, TUBA4A, COG3, EXOC1, CCT3, NRN1, CTNND1, LIN7A, PLP1, HSPA1L, NPTN, TPP1, CYTH2, TNR, ACSL3, STX1B, ARFGEF2, VCP, C2CD4C, NCKIPSD, CAPN5, NEGR1, ANKS1B, ARRB1, EXOC4, PBXIP1, PDE8A, SLC27A1, CRYM, ARF1, DNAJA1, UNC13A, TJP2, CNTNAP1, PLPBP, NAPB, IQGAP1, RPL8, USP15, EPRS1, PEA15, PAICS, MOG, PLEKHA6, SUCLG1, GPSM1, GDAP1L1, AP3M2, WASF2, PPFIA1, HNRNPM, EPS15L1, NSFL1C, ADGRB1, SKIC3, GDI1, KIF2B, GGA3, MAPK1, DNAJB1, DTNA, NDUFB10, AP2S1, MDH1, PCBP2, TCP11L1, CBR3, CALM3, TLN1, PEX11B, MAPK3, ELMO2, KCTD16, YWHAG, FXR2, RMDN3, NUDCD2, TMEM245, FN3K, WASHC4, SPTBN4, SNAP91, ABLIM3, GIPC1, KIF2A, EMC2, DCLK2, CLTA, MAPRE2, USP14, SYT5, CC2D1A, PLCD1, PURA, NDUFS7, FKBP4, VPS33A, STRAP, HK1, BCR, PRDX6, PGK1, LRP1, PDHB, CSNK2A1, PRKCG, PLD3, SV2A, KIF5B, GIT1, TSC22D4, PPIL1, GLS, DAD1, PIN1, ELFN2, PDIA6, SRPRA, COX4I1, CCT8, HAPLN1, VPS35, IQSEC3, GFAP, CACNA2D2, PSMB6, RPL30, GPRIN1, PEBP1, LANCL1, RAB21, SLC27A4, DNAJC11, CST1, NRXN3, PSMC1, DYNLRB2, SLC25A13, PPP1R21, DYNLRB1, PDHA1, DPP6, TRIO, CAD, EPB41L3, WASHC5, AP2M1, MPRIP, HSPA4L, CDH4, CTNNA2, VPS29, ACOT13, EHD3, PARK7, SLC25A1, TRAPPC3, SPTB, PIP5K1C, ATP2A1, GAS7, SNTA1, ABCF3, AMPH, RPL36, ABLIM1, GRM2, CHL1, TBK1, MAP1B, SLC17A7, MYL6B, EHD4, KALRN, FSD1, UBR4, FH, ACTR1A, HSPB1, PDPK1, DLG2, CCNY, DLAT, RASGRF2, SGIP1, EXOC7, NOMO3, VPS45, PSMD2, KANK2, MACF1, TRIM3, ACTN2, CCT2, STX12, CAMK2G, NAP1L4, AGAP3, RAB8B, RIN1, FAM241B, KIF2C, DNAJC19, KPNA1, DSP, TPPP, HSPA2, HIP1R, GSN, TSG101, CFL2, AGL, NRCAM, KIF5A, HIGD1A, CS, OMG, LYNX1, POR, DAB2IP, TPM4, SAMM50, SLC25A4, HSD17B12, HSDL2, PRKAR2B, EPO, GNAZ, PDIA3, TOMM40L, PSMD11, ABCD3, IPO5, SH3BP1, AMPD2, PPFIA3, ACAT1, COX6B1, SCRIB, FARSA, GLIPR2, PNKD, PTK2B, ARHGEF7, GPI, SLC4A4, TUBA1B, ACOT8, UBE2M, SYT1, DAAM2, CAP2, DNAJC13, GNA14, RHOA, GRIA3, ERBIN, NDUFV1, GSTK1, G6PD, BCAN, HACD3, NCKAP1, PFKM, PAK1, LLGL1, PRKAR2A, HSPA8, CRAT, CAPN1, IMPA1, NDUFA10, CRTAC1, ERC1, RDX, ANXA6, CRYZ, KIF1A, ATAT1, MARK2, PPP2R1A, GNG3, DDRGK1, MINK1, TOLLIP, UQCRC2, AIP, ATP2B4, PITPNA, RGS7, PLXNA1, CPNE6, DDX3X, CMPK1, PACS1, NCDN, SEPTIN5, LMO7, DLG1, CACNA2D1, CDC42BPB, SRC, RAP2C, ETFB, ATP5F1A, HOOK3, CDH2, GNG12, PRRT1, PADI2, ALDH1L1, MPP7, UBL4A, CACNB4, STXBP3, CAMK2B, SH3GLB2, SIRPA, DIP2B, GPD2, EIF2S1, COX6C, OGT, CCDC127, SEPTIN2, OGDHL, AFDN, RELCH, NDUFB8, PDHX, DCTN2, RAP1GAP, RALA, ENPP6, LRRC73, TKT, CAMKV, MYH14, PDE2A, UQCRB, HSPH1, ATP8A2, C2CD5, RAB3A, PHB2, KLC2, OXR1, APC, FGG, AMER2, RAB1A, RUFY3, PPP1CA, VCPIP1, GSTO1, MYH9, SCRN1, EDARADD, EEA1, CDK18, RAB3GAP2, TIMM50, RAB5C, ATP6V0D1, ALDH16A1, VTA1, TUBG2, GNG2, CDC42, GNAI1, BAIAP2, ROCK2, VAPA, ENO3, YWHAE, REPS2, APPL1, GDI2, AFG3L2, KIAA1217, RBX1, USO1, SYN1, CSE1L, ADD2, LGI1, LRRC59, SIRT2, CLIP3, PDK3, TBCD, CNTN2, EFR3A, BCKDK, ACBD5, ATP6V1A, AP3D1, HPCA, UGP2, MAG, SNX9, RPL10A, ARHGAP1, GPC1, GUK1, MYL12B, RPL38, DNM2, FMNL3, ALDOC, FAM107A, MARK1, ADAM23, LRRC8A, ATP5PD, DMTN, ATP12A, GRIN2D, SNX4, THEM6, WASF3, WDR1, LANCL2, CORO1A, VDAC1, NDUFS6, CTNND2, CCT4, BASP1, CALCOCO1, PPP1CB, HARS2, YWHAB, EPX, LASP1, ACYP2, CACNB1, SYNGAP1, ARHGAP26, TOMM34, ANKFY1, MFF, STXBP5, SYNGR3, PSD3, AKR1C2, JUP, RTN4RL2, IDH2, DNM1, HNRNPA1, DLGAP4, GPX4, MTCH1, PYGB, CORO2B, NRXN1, ATP2B2, NIPSNAP2, ACTR3, RHOT1, AHCYL1, NAPG, BEGAIN, TOMM20, NINJ2, C1QC, CDK5RAP3, UBA1, RIC8A, DLGAP2, ABI2, MAP2K2, MYO5A, OLFM1, PLEC, CAMKK2, HOMER2, RAB18, MAPRE1, DDX6, CAP1, RPS13, PKP4, CDC42BPA, ATP6V0A1, MAGI2, KGD4, GOT1, DGKB, KCTD8, LRPPRC, RHOG, LRRC47, SH3GL2, TSC2, CDH13, UCHL1, AP3S1, CLTC, TRIM2, EPB41L1, DCX, RPL4, PFKP, WDR37, DDAH1, SLC25A3, GSTM2, DES, WASL, GRHPR, SGCD, NCAN, CYB5R1, AP2A2, PRODH, KIAA1549, DNAJC6, MAP1LC3A, MYL6, PSMD14, PFN1, DYNC1LI1, TUBB2A, CHCHD6, HECW2, UPF1, ATXN10, UBXN6, FBXO2, TLN2, CRIP2, ACTN4, MSN, PRPS1, COXFA4, VDAC3, WDR48, SLC25A22, DLG3, HOMER1, TMOD1, PABPC4, PKM, ACP1, SEC23A, CKAP5, TMEM126A, GLUD2, APPL2, CDH10, AUH, AP2A1, DOCK4, CDC42EP4, GLG1, AK1, SCCPDH, PGD, DPYSL3, AP1S1, CCT7, PHGDH, GDAP1, TNPO1, HSPA1B, LGALS8, ALDH2, ACO2, RAB10, CAMKK1, RAB35, ANXA11, MBP, GK, YWHAQ, CNTNAP2, NDRG2, DNAJB4, SACM1L, NCKAP1L, AKAP12, YWHAZ, OGDH, EXOC2, ABI1, SARS1, DOCK10, DUSP3, RPL7A, HCK, GABRA1, SEPTIN11, HSPA12A, FGB, SESTD1, OPA1, RIMBP2, CLU, HTT, NPEPPS, DLGAP1, BIN1, MTCH2, RYR2, TJP1, PLCG1, TAGLN2, RAB3C, MAPK8IP3, SEC13, SBF2, ATP1A2, GOT2, SEPTIN9, CORO1C, ARHGAP35, ALDOA, CYTH3, SHANK1, ERC2, PACSIN1, STOM, NRAS, CAND1, ATP6V1H, TAOK2, CEND1, AHSA1, HSPA9, DOCK9, PAM16, PPP3CB, PRDX1, EXOC6B, CA1, MACROD1, RTN3, HSPB8, ARFGAP2, CTNNA1, XPO1, RPS19, DNAJA2, INF2, PLCB4, ATP6V1E1, RRBP1, CACYBP, MPO, LDHA, HDLBP, DCTN1, PHYHIP, AP1M1, B3GAT3, IST1, SFXN5, PRKCB, VAT1, DBN1, GAPVD1, MYO18A, UBE3C, COX5B, AIFM3, SDCBP, USP5, STUM, SPTBN2, MCCC2, PTPRS, RPL3, ATP6V1D, CYFIP2, KCTD12, CDK5, NDUFS2, TBC1D17, CHCHD3, ACLY, SNPH, LIN7B, DGLUCY, ALDH6A1, ACTN1, NPTX1, ANK3, EEF1D, AP3B2, CDKL5, CCT5, ALDH7A1, SORBS1, AGAP2, NDRG1, AGAP1, GABBR1, PPIB, CCDC124, OPCML, EPB41, TOMM70, HAPLN2, STXBP1, GAK, PTPRZ1, CLTB, ANXA7, CRYAB, PNPLA6, PRMT5, SSBP1, FABP7, PLPP3, PYGM, AKR1C1, DYNC1H1, MYCBP2, MTX1, GRIN2A, NT5E, CACNB3, MTARC2, ICAM5, ATP5F1D, LZTS3, VGF, WIPF2, RPS15A, TNC, RPL14, NCAM1, ADD1, PTPRD, VPS18, CD9, OXCT1, RAP1GDS1, SLC25A31, IQSEC1, TACC1, RARS1, VAPB, IGSF21, RTN4, EMC1, ATP5MK, AGK, HSPA5, TCP1, RAB5B, ARPC2, GNAI2, SNX5, LMTK2, SYP, PPP3CA, AK5, ATP1B2, GNAQ, TAOK1, RPN1, DNAJA3, SNX12, EZR, VCL, MARS1, TALDO1, STUB1, CNTN1, PLEKHA5, CAPZB, EPHA4, C1QBP, SKIC2, PIP4K2A, TTLL3, TOM1L2, DLG4, SYNE1, MADD, SLC2A1, GRIA4, APOD, NDUFS3, VPS8, GNB5, PRDX2, TUBG1, EEF1A1, EXOC5, FSCN1, TFAM, FBXO41, MAP2, AP2B1, LMTK3, DHX30, EVL, PLCB1, NCAM2, ECI2
Column: pone.0046683.s010.xls-Table_S10-Human_Cortex_Nat_Neurosci_2011_Jan_14_1_19-21
Caption: and dS values were obtained from Ensembl version 62 [20] and dN/dS ratios computed (**Table S10**)  Analysis of dN/dS values from mouse and human PSD proteins. dN, dS, dN/dS and median dN/dS values are given for proteins found in human and mouse cortical PSD, and proteins exclusive or significantly enriched to each species' PSD. All values were obtained from Ensembl 62.(XLS)  Click here for additional data file

Paper: PMC3465276 (part 2 of 6)
